Paper: PMC6355031
Source: Rummagene, which extracts columns of genes from supplementary tables. Genes are given as human symbols even where the study used another organism, and not in the table's order.

Column: pntd.0007087.s001.xlsx-1A_-_Total_identified_proteins-Unnamed_3
Caption: 15k EVs, whereas 45 proteins were present in the 120k EVs only (Fig 1A; **S1 Table**)  Proteins identified on the surface of F. hepatica EVs by mass spectrometry.(XLSX)  Click here for additional data file
Genes (239): ABCB1 ABCC3 ABCD4 ACBD7 ADAP1 ADH5 AGL AK1 AK9 ALAD ALDH1A3 ALDOA ALDOC ANO7 ANXA11 ANXA13 ANXA3 ANXA6 APEH ARHGAP17 ARHGDIA ARPC1A ARPC2 ATG9A ATP11A ATP11B ATP13A3 ATP1A3 ATP1B1 ATP2B3 ATP6AP1 ATP6V0A1 ATP6V0D1 ATP6V1B1 ATP6V1C1 ATP6V1E1 ATP6V1H ATP9B BIRC6 BMP1 BROX CA7 CALM2 CALML5 CALR CAPN1 CAPN7 CAPN9 CBR1 CCDC34 CD63 CDAN1 CFAP126 CFAP276 CFAP43 CFAP52 CHMP1A CHMP1B CHMP2A CLCN7 CLVS1 CNFN COX5B CRABP1 CST5 CSTB CTRB1 CTSA CTSB CTSD CTSK CTSL CUBN CYB561 CYB5R1 CYC1 DCST1 DCXR DDAH1 DNAJA4 DPP3 DPP7 DYTN EFHC1 EHD1 ELAC1 ELN ENKUR ENPP4 ENPP5 FAAH FABP6 FBP2 FNBP1L FRMD3 G6PD GAA GDI1 GK GLIPR1L1 GLOD4 GLRX3 GMPPB GNB4 GPD2 GPX4 GSN GSTM4 GSTO2 HK2 HPGDS HPRT1 IMPA2 IST1 ITCH KCMF1 KMT2C LAMP2 LCP1 LGALS13 LGMN LGSN LMLN LRRC23 LTA4H MDH1 ME1 MTAP MVP MYH10 MYO15A MYOF NAPG NDUFA9 NDUFB5 NDUFV1 NDUFV2 NHERF2 NIF3L1 NOTCH3 NPC1 NPEPL1 NRDC ODAD2 OTOF P4HB PACRG PACSIN2 PAK3 PCK2 PDCD6IP PEPD PGD PGK1 PGLYRP1 PGM1 PITPNM1 PLA2G15 PLEKHB1 PLS3 PNP POLQ PPP1R7 PRKACB PRKAR2B PSMA1 PSMA3 PSMD11 PSMD6 PSMD7 RAB18 RAB35 RAB3C RAC1 RADIL RALA RASEF RDH12 RSPH4A RSPH9 SCUBE3 SDCBP SDHB SERPINB10 SERPINB3 SERPINB4 SERPINB6 SLC12A9 SLC2A1 SLC2A3 SLC38A9 SLC3A1 SLC43A1 SLC4A2 SLC5A8 SLC7A1 SLC7A2 SMPDL3A SMPDL3B SNAP25 ST13 ST3GAL3 STAM2 STAMBP STARD10 STIP1 STXBP1 SVEP1 SYT2 SYTL1 SYTL3 TALDO1 TBC1D20 TENM1 THOP1 TKT TMSB10 TNNC1 TNNC2 TPI1 TPT1 TSG101 TSLIG3A TSPAN16 TSPAN18 TXNRD3 UBA52 UMPS UPK1B USP5 VAT1L VCP VPS4B VWA5A WDR1 WWP1 YME1L1 YWHAB ZNF225

Column: pntd.0007087.s001.xlsx-1B_-_Shared_proteins-Unnamed_2
Genes (114): ABCB1 ABCD4 ALDH1A3 ALDOA ALDOC ANO7 ANXA11 ANXA13 ANXA6 ARHGDIA ATP11A ATP11B ATP1A3 ATP1B1 ATP2B3 ATP6AP1 ATP6V0A1 ATP6V0D1 ATP6V1B1 ATP6V1E1 ATP9B BROX CA7 CALML5 CAPN1 CAPN7 CAPN9 CD63 CHMP1B CLVS1 CNFN CRABP1 CSTB CTRB1 CTSA CTSB CTSL CUBN DNAJA4 DPP7 EHD1 ELN ENPP4 FAAH GDI1 GK GLIPR1L1 GNB4 GSN GSTM4 GSTO2 HK2 HPGDS IST1 KCMF1 KMT2C LAMP2 LCP1 LGALS13 LGMN LGSN LTA4H MDH1 ME1 MVP MYO15A MYOF NAPG NHERF2 NPC1 NPEPL1 OTOF PCK2 PDCD6IP PEPD PGK1 PNP PRKACB PRKAR2B RAB18 RAB35 RAB3C RADIL RDH12 SERPINB10 SERPINB3 SERPINB4 SERPINB6 SLC12A9 SLC2A1 SLC2A3 SLC38A9 SLC3A1 SLC43A1 SLC5A8 SLC7A1 SMPDL3A STARD10 STXBP1 SYTL3 TBC1D20 TENM1 TKT TNNC2 TPI1 TPT1 TSG101 TSPAN16 UBA52 VCP VPS4B VWA5A WDR1 YWHAB

Column: pntd.0007087.s001.xlsx-1C_-_Present_in_120k_EVs-Unnamed_2
Genes (28): ATG9A ATP13A3 BMP1 CHMP1A CHMP2A CLCN7 CYB561 DYTN ENPP5 GAA GPX4 ITCH LMLN PAK3 PGLYRP1 PLEKHB1 RAB18 RAC1 RALA RDH12 SDCBP SLC2A3 SLC4A2 SMPDL3B SNAP25 STAMBP SYT2 WWP1

Column: pntd.0007087.s001.xlsx-1D_-_Present_in_15k_EVs-Unnamed_2
Genes (105): ABCC3 ACBD7 ADAP1 ADH5 AGL AK1 AK9 ALAD ANXA3 APEH ARHGAP17 ARPC1A ARPC2 ATP6V1C1 ATP6V1H BIRC6 CALM2 CALR CBR1 CCDC34 CDAN1 CFAP126 CFAP276 CFAP43 CFAP52 COX5B CST5 CTSD CTSK CYB5R1 CYC1 DCST1 DCXR DDAH1 DPP3 EFHC1 ELAC1 ENKUR FAAH FABP6 FBP2 FNBP1L FRMD3 G6PD GDI1 GLOD4 GLRX3 GMPPB GPD2 HPRT1 IMPA2 LRRC23 MTAP MYH10 NDUFA9 NDUFB5 NDUFV1 NDUFV2 NHERF2 NIF3L1 NOTCH3 NRDC ODAD2 P4HB PACRG PACSIN2 PGD PGM1 PITPNM1 PLA2G15 PLS3 PNP POLQ PPP1R7 PSMA1 PSMA3 PSMD11 PSMD6 PSMD7 RASEF RSPH4A RSPH9 SCUBE3 SDHB SLC7A2 ST13 ST3GAL3 STAM2 STARD10 STIP1 SVEP1 SYTL1 TALDO1 THOP1 TMSB10 TSLIG3A TSPAN18 TXNRD3 UMPS UPK1B USP5 VAT1L VWA5A YME1L1 ZNF225
